Source: Rummagene, which extracts columns of genes from supplementary tables. Genes are given as human symbols even where the study used another organism, and not in the table's order.

Genes (7): P2RX1, P2RX2, P2RX3, P2RX4, P2RX5, P2RX6, P2RX7
Column: ijms-26-05007.nxml-Table_1-Receptor

Paper: PMC12154960
